Paper: PMC5762897 (part 2 of 2)
Gene lists read by software from the paper's tables and supplementary files (Rummagene). Names were converted to human gene symbols, whatever the organism studied; row order is not kept.

Column: 41598_2017_18610_MOESM5_ESM.xlsx-MDA-MB-231_versus_SUM159-MDA-MB-231_Migratory_Down-Regulated
Caption: gene expression between migratory and non-migratory breast cancer cells, we performed transcriptome analysis for SUM**1**  Supplementary Dataset 1
Genes (1311): KIFC2 OPTN ABTB2 NPR2 SPPL2A S100P JUNB TNC ZNF621 SNTB1 DRC2 CDK9 VEGFC ABHD4 BEST3 ARMCX1 PROB1 SMPD1 NAGPA S100A6 UBL3 RP2 OSGIN1 FER CARD6 FAM114A1 CYSTM1 STX3 AQP3 LACTB TLR6 INHBB SNX9 PTGS2 ZNF449 HID1 SFR1 PARD3B ZDHHC21 HECA ARHGEF10L PKIG PEX11G GPSM1 RAP1GAP SDR16C5 CFAP263 ZNF446 ADAMTS1 CDKN1C KLK14 MDM4 ZNRF3 ABCC9 ZXDA CALCOCO2 HOXB8 TCEA2 TSSK4 ARHGEF2 RAD21 IRF5 UNC13A CHMP1B KLHL29 SNX29 KLC4 MUC15 SHFL PPOX KIAA0232 DAB2 TMEM45A LMF1 FAM110B TBC1D19 MAGI1 MKX MYO16 COL6A2 MBNL2 TBC1D10A TSNARE1 SLC38A7 SLC6A8 JCAD SYT17 CDKN1A PLAT LRG1 CDCP1 DYSF BEAN1 CYP4V2 CPEB3 ARFGAP3 UBC MR1 PLAG1 BEX2 POLI KLF4 NPDC1 ZNF585B TMEM106A HEY1 RPL28 CTH VRK3 GPNMB PLXNA3 TUT7 ORAI2 FOXO4 SLC35D2 SLC1A4 TGFBR1 SLFN5 NALF1 AKNA TUBA1A GEM ZKSCAN8 AAK1 BHMT2 ARL8A HDAC9 IFIH1 OGT CMTR2 ZSCAN20 ZFPM2 SLC35G2 MAST4 FOS ZNF432 ENTREP1 RBBP7 FLCN HS6ST3 HOOK2 CCDC149 ZNF697 GMFG TTC39B LRATD2 PLSCR4 RTN4R STC1 GOLGB1 DYRK1B DGKA RRAGC SAMD5 STYK1 TSC22D1 ANKRD11 SLC41A2 CLDN1 TGFB1 USP53 SLC66A1 ZFP36L1 STRIP2 EP300 RTL5 EDA2R TP53INP2 JDP2 MELTF ABCC3 ANKRD36 LURAP1L TMCC3 AGO4 NRROS GPR108 EPB41L1 TMC6 FCMR RASA1 CALCB DYNLT3 FTH1 EIF1B LRP1 LDAF1 ZBTB7B APOL3 RASD1 ZNF70 RETSAT SPRED3 DOP1B FNIP1 CTSD PLD1 NCF2 YIPF4 NFKBIA MYOM3 MISO1 ALS2CL KDM7A ZFP69B SH3TC2 ZNF165 CREB5 DZANK1 EYA4 JUND RHPN1 EHD2 UBXN2B ZNF550 SNPH TMEM132A SKAP2 RTBDN GCSAM SNCG SYNGAP1 SH3YL1 DUSP5 CEP120 GAS2L3 PRDM8 SPAG9 TRIB1 MEGF6 SLC34A3 CREBRF ITGA3 ARRDC3 WDR97 DGKD JUP ZNF181 LZTS3 ZER1 SLC36A1 ZNF444 EREG CSF2 NIPAL2 PGAM2 RUFY3 SPOCK2 ANK2 DCLK2 TGFA MEI1 PPM1M TEP1 IER3 ZNF354A ACSS2 IL1RAPL1 PLAAT3 CNOT12 IL17RC GSKIP GGT1 CCDC13 PLCB2 BCAS3 MANBA PLA2G6 CELF6 PCBP3 CCNO ULK1 EPG5 SPRY4 CSPG4 HDAC5 STC2 CD163L1 FAM167A MIA2 MFGE8 TNFAIP2 HSD17B14 MFSD6 DLX4 TNFSF15 DUSP6 ZNF391 TBC1D2 PHF21A CAPRIN2 CCDC18 ZBTB34 PRSS16 SLC67A1 TMTC2 PSORS1C1 ACSS3 NAIP HES2 AFF4 MTHFSD ELL2 LOC728392 TNFRSF14 RFXAP ABCA3 GRAMD2B ZNF33B KCNK1 BCL6 ERRFI1 GPATCH2L SSH3 F2RL2 DUSP18 PNPLA8 KLF3 TTC39A HBP1 YPEL3 CARD11 BCLAF3 CDH11 SDCBP TMOD2 CDK5R2 KDM6A ZNF516 PTPRH CPA4 INHBE ABTB1 ACVR2B SESN2 CLK1 SH3TC1 ADGRF5 CRACR2B ARAP1 WDTC1 AKR1C1 CXCL8 ALOXE3 SERINC1 ZNF808 HMOX1 B3GNT9 SAT1 SLC9A8 ZNF274 ZNF468 ZNF302 LIF BBS5 HSPA5 ZNF460 LMNTD2 FGF5 ZFYVE1 DKK3 MMP25 MAP3K7CL IGFBP1 FHIP1B LAMC2 ELOVL7 CLIP4 ABLIM3 ZFAND3 BMP2 GARRE1 PNRC1 FNDC3B MID2 PTGFR HSPB8 PLPP5 SLC2A3 WHR1 TRIOBP MYO7A ID3 ZFP28 NPIPB5 MED23 AK9 SCNN1D KHNYN TIMP4 UNC5B PRSS55 IL16 ABCC2 FOXO1 AGR2 ZNG1E NCOA7 HIVEP2 YIPF3 ASS1 OBSL1 STOX2 NTNG2 KRT19 ZFC3H1 TMEM71 TENM1 KIAA0040 CSGALNACT2 VAMP2 SHTN1 CERCAM EPAS1 TCN2 TMEM150A MZF1 ZFP41 EGF SORBS1 TNFRSF9 KCNAB3 RAB3B KCNK6 KLF8 CD96 PTPRB RABAC1 SPRY2 TP53INP1 MAPRE3 ROBO3 WASHC2C NR3C2 LY96 TBCEL SRC MAD1L1 NLRP1 TRAF1 RB1CC1 CRELD1 PIP5KL1 SYNE1 THBS3 RANBP17 PELI2 SLC16A1 INHBA RIOK3 STING1 ZNF268 UBXN11 OCLN CHPF SLC2A10 CEBPG ADAM17 GRB10 MBP ZXDB PPFIA4 KLF11 UFM1 STARD10 HS1BP3 IL32 CKB GPRC5D DENND1C CALCOCO1 SARDH OASL AGPAT4 RHEBL1 ZNF133 L3HYPDH CORO2B PON3 CACFD1 DORIP1 ZSWIM3 ZNF175 TENT5C FOSB INSIG2 IFIT2 REPS2 SOX6 LYST FHDC1 CTSO SERINC3 PABPC1L NUCB2 APOL6 PDK1 IFITM10 INO80D DSC2 PDE10A MAP3K10 ATG14 SPEG FMNL1 PRRX1 STON2 LGALS3 CYTH2 PLEKHG4 BTBD19 TPRG1L ZSCAN30 SERPINE2 TTYH1 ACKR2 FOXQ1 SLC17A5 RGL3 LPIN3 HMGCL MAFF GABBR1 SLC25A45 RPS6KL1 GPT2 STX11 GDF15 ADAMTSL5 TNFSF9 NRG2 CCDC191 TPBG ARMCX3 ATF4 SLC33A1 PPP1R15A FAM107B OTUD1 ZSWIM8 ZBTB41 ANGPT4 RIMS3 SEL1L ZNF470 KLF12 ASGR1 MAPK13 SIGIRR ANTXR2 ING4 KANSL1 PNMA2 RNF187 KCNN4 SEZ6L2 FBXO32 NABP1 ZNF28 ITGB4 IL1R1 PDE4D MMP1 GPT LACC1 ACCS SNX10 ARHGAP26 MXD1 PLEKHF1 RNPEPL1 GPC1 TLR9 ZNF121 ARC POMT2 KYNU EML6 ATP6V0A1 ADAMTSL1 PPARGC1A SPON1 PJA2 GADD45A PARP10 LHB UBE2H SYTL2 PLCH2 EPB41L4A PPP1R3C SH3BGRL2 TNFAIP3 MICALL1 PHGDH VSIR VPS13C CSF1 FADS3 L1CAM XBP1 PCMTD1 USP35 MXD4 TECPR1 CDC42EP2 OSBPL2 INSC KCND1 GGT7 GRB7 COBL TUBE1 SLC31A2 ANKRD29 DPYSL3 EDEM1 SMPDL3B CLU RUSC2 ZEB2 ZNF529 CASTOR2 TRPM4 ZNF320 TOGARAM1 PCK2 MUC1 BIRC3 WDR5B IPMK TRIM2 PCSK4 NR4A1 CTSS ZNF300 ZNF514 DDIT4 SLC44A5 GJD3 SCEL TOM1L1 PPP2R2C CHMP2B ANKFN1 MINDY1 WNT9A B4GALNT3 CLDN12 ACSL5 CLCN7 ZNF155 C2orf81 CTBS IL10RB ST6GALNAC3 MMP3 HOXC9 SLC38A1 ICAM1 LAG3 TMEM198 CYBRD1 LPIN2 TMEM106B EGR1 LMO4 ARHGAP4 SLC22A23 APH1B CEBPB TRIM8 ZNF281 RECQL5 FCRLB ZNF404 P2RX4 DRAM1 ZNF417 ASNS ISG20 SHBG ZNF611 TOM1 FBXL2 KPNA5 PLEKHM1 FAM221A CHD2 BBC3 BLVRB CBLB MCOLN3 DENND6B CAPN8 LMTK3 NMRK1 PLCD1 PDK4 SPX IGF2R DDIT3 OSMR SLC22A15 IFFO1 KCNQ3 MLYCD CRADD BACH1 SEC31B PGBD4 LRRC37B LTBP4 CUL9 NAT16 NPC1 CCDC68 NPAS1 IKBKE MOSPD1 WHRN CUL7 ANKRD42 GPR37 CCDC154 DUSP16 H6PD NYNRIN SQSTM1 RNF19A SLC9A3 ZNF641 SLCO4C1 RAB27B NINJ1 ARRDC2 TMEM184A METTL27 PSAT1 UBA7 WNK4 BTN3A3 NAV3 LRSAM1 AHR FST CCL5 HIBADH IGFBP6 PDE2A LRP10 BTC CAPN5 TVP23B FKBP14 BMP1 APCDD1L CLIC4 STK32A CACNA2D4 ZNF140 RRAS OSBP2 MNT MAFK NIBAN1 ZNF841 JAG2 F2RL1 PLA2G4C CA11 CYP1B1 NOTCH3 SEMA3B GAB2 PPP1R9A OAS1 ARSD ANKRD30BL TMEM63A LTK SLC10A5 MEX3C ORAI3 MYADM ATG2A ERN1 INPP5K NRIP3 PISD IL18 ZFP36 AMPD3 DLGAP4 ST3GAL1 E2F7 NELFA CILP2 TESK1 FUT1 NIPAL3 EFCAB13 S1PR1 HERPUD1 SUN3 PLEKHH2 SLC12A8 ZBTB43 PSME2 RNF6 NFKB2 WARS1 OBSCN TPP1 RPS6KA2 TTC28 ZFYVE28 CPT1A BSDC1 ALPP PIK3IP1 PARP8 CFD PLA2G1B BTBD9 BMF ZBTB6 LIPH SEL1L3 DNAJB9 PCDH1 SLC27A1 ZNF594 SLAMF7 CELSR3 CEMIP FBXW4 CRYL1 SPANXD IL6ST BCAN GSDMB CPEB2 PLD3 ARGFX MSH4 ATF3 SRSF12 FYN TMEM154 SLC22A3 ST14 TES ZSWIM4 PRRT2 BBS9 ZNF814 MAP2K3 KLHL24 CTDSP2 GNG2 ZNF267 RCAN1 ATXN1 RRAD FGF1 ZBTB38 UNC50 RAB8B DUSP1 LARP6 ZNF160 RNF44 CPEB4 STXBP3 PHF1 SLC7A11 COG5 ARHGAP40 SPTLC2 GATA6 HIPK3 SELENOM LPAR5 DENND5A CLTCL1 NFATC4 PBXIP1 ECM1 PRSS1 KIAA1217 IFIT3 ZNF83 SERINC2 CEP170B ARHGAP27 SPTBN5 HS3ST5 HRH1 ELMO1 LAMA1 SLCO1B3 PTPRR RAB36 SPAG4 NKX2-8 AGAP5 MAPK11 SCIN NR1D2 MROH1 C1QTNF6 GORAB RAB17 PLEKHG1 YPEL2 CARS1 PIK3C2B NHS ATP9A SERPINB1 GSE1 SAMD9 KDM3A ZNF517 DOCK6 RHBDD1 IRF7 NMNAT2 KDM6B LRIF1 LMBRD2 ATP10D SCN9A GSN ATP2C2 RNF170 ABCA7 NF1 ID4 DNAAF9 SACK1H CD24 ACBD4 RIPK2 SMOX TLCD5 ZFPL1 DNAH2 SLC38A2 TMBIM1 SAMD4A FOXP1 TNIK SAMTOR ZFPM1 DNAJC12 CCNYL1 FLYWCH1 HUS1 GLRX SLC26A11 LIMS2 ZDBF2 COL6A1 GOLGA1 IL17RE ZC3H12A DHX58 ZNF222 YJU2B MAGED2 CCDC200 SMIM31 RHBDF1 NFATC2IP FAM13B FAHD2B CASP4 TMEM87B HMBOX1 GREB1 TSPYL2 PPP2R5B KIF3C GBP2 TEF RBM47 DUSP10 PITPNM3 UBALD2 SLC4A3 GALNT3 FTL TTLL1 CCNG2 RHOQ CA3 DNAJB2 SCARF1 SLC4A7 BPHL PLK3 LOX GTPBP2 MDK MGLL TCP11L2 FBXL13 SOD2 ERLEC1 PSAP PDGFRB ZMAT1 ADM2 KIF27 MET FMO4 ASB1 PSCA NPAS2 CITED2 ZBTB21 CBX7 GABARAPL1 RELB CLDN4 CREB3L1 ERFE DDR1 TIGD1 UBN2 AKR1C3 RASA4 ADM NAPB EXOC6B SELPLG ZNF549 NAMPT PODXL RESF1 TMEM42 ADAP1 CYB561D1 SLC16A13 FLNB BTN2A2 WFS1 PLEKHA6 LAT2 ZNF112 ARSA ATP2B4 NEK8 HELZ2 SNX33 MAP1LC3B PARM1 HOMER3 SH3BP2 JOSD2 RICTOR ERO1B ARID3B RNFT1 GDPD5 AKR1B10 CD58 PVRIG ATP9B PTPRM IFI16 C3orf52 ZNF600 CLBA1 ROBO4 THSD4 SRPX2 ID1 PEAK1 POLD4 RABL2B ZC3H12C CCRL2 ZNF497 MAP2 COL17A1 ATOSB ZNF862 SH2D2A TRANK1 VGF KISS1 ATP7B RASEF SAMD9L MTURN CLSTN3 APOL1 HSPA6 CELSR1 VMAC PROCA1 ELAC1 NATD1 ADCY6 TGIF1 BHLHE40 PLXNB1 PRRT1 CACNB3 IL1A KLF13 RTN2 NTN4 CYS1 ATOSA ADAM8 EEIG1 HEATR5B MX2 MICAL2 C16orf46 ENO2 ZNF19 IL7R ESRP1 TTLL7 PGPEP1 NINL DNAJB14 SOX13 IRAK2 C6orf141 FRAT1 SLC30A7 ABCG2 CEP126 ZNF615 CCNDBP1 SERPINB8 NDRG1 VEGFA PNPLA7 ALDH3B1 WDR45 IFNLR1 ALDH1L2 MLPH MTMR14 RCAN2 ASPRV1 GPRC5C TTC21A TPM2 CXCL3 DNASE2 ABL2 TNIP1 SPIRE2 PCNX2 SPIRE1 NUPR1 SECISBP2L HSPA13 CNTNAP1 KLF6 FCHSD1 KRT15 OSBPL5 ADGRG1 CDK18 DNAJC27 AGA SLC3A2 DUSP8 GIPR BCL3 SLC6A9 NFKBIE SEC24D ZFYVE26 CLIP2 DUSP4 PTK2B CXCL2 RINL ID2 LTN1 GJB2 FHL1 IFI44 RIT1 UPP1 CHAC1 EPOR ZNF783 LPAR2 NIPAL1 OPLAH SEMA4B EHBP1L1 CD22 SHISA4 BTBD8 CT83 CYLD ICOSLG SYT1 VGLL4 C12orf57 CD82 CXXC5 ZNF426 HOXB9 MAP1B RASGRP3 MCTP1 CDKL5 NUDT1 PGLS KRTAP2-1 BCKDHA CHFR ADAP2 MAP1LC3B2 BRSK1 C9orf72 ARID4A RNF13 PLEKHA4 GALNT5 ZNF319 FRS2 MEIS3 NOXA1 NFIL3 LIG4 BNIP3L JMY ATG13 BHLHE41 NR4A2 GFPT1 ITGB3 PTPRE UBE2L6 RRAS2 CLCF1 IGDCC4 FBXL20 RASAL2 SGMS2 ITGA2 GPR35 G0S2 LIPG ABRACL VAT1 VLDLR ACAD10 SRCIN1 ACVR1 GGACT SLC25A27 DOCK11 CD274 CDSN IBTK TFE3 STAM2 FICD TMF1 STXBP2 NAV2 PTK6 STAT2 ENPP1 TLR1 PHLDA1 BCL2A1 FAM229A KCTD11 DDX60L BTN3A1 HKDC1 CD55 SRGN TXNRD1 GOLGA7B TEPSIN AHNAK2 CYRIA ZNF699 SLC16A8 PANX2 TNFRSF10B QPCT TRIM16 YPEL5 LZTFL1 VPS35L PGM3 BLTP1 NEK1 SCAND3 CNST ESF1 SLC7A5 ENTPD4

Column: 41598_2017_18610_MOESM5_ESM.xlsx-MDA-MB-231_versus_SUM159-SUM159_MDA-MB-231_Up-Regulated_Overlap
Caption: gene expression between migratory and non-migratory breast cancer cells, we performed transcriptome analysis for SUM**1**  Supplementary Dataset 1
Genes (78): MMD ATG4C RUMY2 MT2A SLC29A1 PRR11 SERPINE1 ZFP36L2 SHROOM2 FOXN3 CCBE1 EDN1 KPNA3 KNL1 SNAI2 KLHL18 RRP1B NUP205 PROSER2 GRPEL1 GALNT10 PTPRF RGS2 SPDL1 SPRYD7 NFIA LIMS1 RWDD1 POP1 TCHP TNS1 TPM1 PARP2 GADD45B ST3GAL4 ADAM19 SLC35G1 STEAP3 ATOX1 UTP20 COL4A2 NRP2 MARCKSL1 ZNF106 LAMB3 ATP8B1 GNPNAT1 TMED8 NSRP1 AKAP12 PRKAR2A NADK2 FKBP5 HSF2BP NEIL2 TGFBI EFNB2 PMEPA1 NT5DC2 UBAP2 GHRL TSHZ1 DMBT1 CEP128 COL4A1 SMC2 DUSP7 NOL10 SLC7A2 PER1 KRT7 TUBA4A THBS1 TGM2 PHLDB1 FSTL3 CCDC80 NUAK1

Column: 41598_2017_18610_MOESM5_ESM.xlsx-MDA-MB-231_versus_SUM159-SUM159_MDA-MB-231_Down-Regulated_Overlap
Caption: gene expression between migratory and non-migratory breast cancer cells, we performed transcriptome analysis for SUM**1**  Supplementary Dataset 1
Genes (205): STING1 SAMD9 MISO1 BTN3A1 UBA7 LRATD2 ARSD DDR1 NABP1 ADAMTS1 LZTFL1 GGT7 NCOA7 PLD1 ACCS SPRY2 TENM1 NR4A2 BTN2A2 GBP2 IGFBP6 MKX BCAN EREG ANTXR2 SHISA4 APOL3 PLEKHA6 TMEM198 ZFPM2 AQP3 TNFSF9 DAB2 STC1 NTNG2 CSF1 NR3C2 CLU PPM1M CXCL2 CXXC5 IFIT2 LRP1 NTN4 SOD2 ISG20 PPARGC1A TNFRSF14 KYNU CA11 ABCC2 TTLL7 PARD3B PPP1R3C STX3 SPRED3 PISD CLIP4 RAB27B DRAM1 SLC9A3 TNFAIP2 SLC27A1 KIFC2 SRGN SCNN1D DUSP6 OBSL1 IL6ST ICOSLG KCND1 TENT5C CXCL3 MZF1 CD24 CITED2 SNX10 TGIF1 ASS1 TRANK1 BMP2 VEGFA SYNGAP1 DUSP4 GDF15 PLEKHA4 CCL5 MAFF SOX13 PNMA2 L1CAM MEGF6 NOXA1 GLRX PTGS2 SRPX2 KIF27 CRACR2B LIF CELSR3 APOL1 RIMS3 SHFL CLDN1 PPP1R9A BRSK1 OASL IFI44 DNAJB9 BLVRB TCN2 ATF3 FTL GRAMD2B SERPINB1 TSPYL2 RRAD VSIR ECM1 TCEA2 SEC31B FGF5 ENO2 FCMR AHR F2RL2 CDC42EP2 STAT2 PARP10 SNTB1 UBE2L6 AKR1C3 CD55 IKBKE MUC1 ABRACL ARHGAP27 NOTCH3 RHEBL1 CEMIP EPAS1 ADAP1 ZC3H12A SPIRE2 LRRC37B CKB GPR108 SACK1H NHS ABCG2 ABCA7 HS6ST3 PLAAT3 CHPF CLDN4 GPR37 CASP4 TNFRSF9 P2RX4 SYT17 SYTL2 IL1A COL6A1 ORAI3 ACSL5 DHX58 BHLHE41 TPBG KIAA1217 CXCL8 SH3YL1 TXNRD1 GPRC5C JUND RNF170 IFIT3 ACBD4 CLSTN3 TRIM2 PHLDA1 ADAM8 AKR1C1 CTSO CTSS CPT1A TGFA PLEKHF1 PDE4D METTL27 MX2 CDK18 NPAS2 VMAC DKK3 IL1R1 NUCB2 TRIM16 PLSCR4 RHPN1 NRG2 PTGFR SAMD9L HOOK2 ICAM1 CYRIA

Column: 41598_2017_18610_MOESM5_ESM.xlsx-SUM159_Migratory_versus_CSC-Up-Regulated_Overlap_ALDH_and_44_24
Caption: gene expression between migratory and non-migratory breast cancer cells, we performed transcriptome analysis for SUM**1**  Supplementary Dataset 1
Genes (104): CNR1 SIK3 NLRP1 KIR2DL1 HELB VGLL3 MYPN PHTF2 DST HIVEP1 PGM2L1 KCNE4 ZNF551 RAB20 CDC42BPA SH3RF2 SEMA5A SLC38A9 RDM1 LPP CPNE8 ACSL4 RXFP1 EME2 NBR1 KRT5 SNRPN OBSL1 SLC60A1 OSGIN2 PIGK NCOA6 GPRC5B NAV3 PTPN4 ANKS1B TRPC4 NKAPD1 ARG1 SERPINI1 ZNF638 FAM120A GAS1 CAMKMT STING1 FN1 LTBP1 USP15 CEACAM1 RIT1 PIK3R3 IGF1 ZNF177 IFIT2 LNX1 COPG2 SP2 PWWP3B CBFA2T2 COL4A6 SLC2A2 MXRA7 AMMECR1 SLC8A1 ITPR1 CUX2 INPP4B USP34 CCN2 POLQ HIPK2 EXT1 AFDN U2SURP CIITA LAMA3 STAT1 DNAI4 IFI44 TMEM107 HDAC9 DNAJC18 TPRG1 SEMA6D WNT5A TCF4 PAPPA SLC2A12 ASPH SERPINB8 SORBS2 PELI1 LTF CCDC181 NUMB TBL1X MTBP SCG5 CAPN2 FBXL13 TLL1 FANCA SPRN SPON1

Column: 41598_2017_18610_MOESM5_ESM.xlsx-SUM159_Migratory_versus_CSC-Up-Regulated_Overlap_Migratory_and_44_24
Caption: gene expression between migratory and non-migratory breast cancer cells, we performed transcriptome analysis for SUM**1**  Supplementary Dataset 1
Genes (30): TLL1 HHIP FBN1 PRR5L ZNF365 FOXP1 GALNT10 CDH18 DGKI CNTNAP2 SCN9A NRG1 TCF4 TRPM3 LAMA2 LTBP1 FRMD6 SORBS2 EPHA3 SPOCD1 CLDN14 RNF150 NAV3 NFATC2 IGF2BP3 SYT1 SCG5 PGM2L1 ITGB3 CCN2

Column: 41598_2017_18610_MOESM5_ESM.xlsx-SUM159_Migratory_versus_CSC-Up-Regulated_Overlap_Migratory_and_ALDH
Caption: gene expression between migratory and non-migratory breast cancer cells, we performed transcriptome analysis for SUM**1**  Supplementary Dataset 1
Genes (22): SCG5 CCN2 SORBS2 LTBP1 GPNMB DLC1 PGM2L1 MOXD1 DKK1 TCF4 NT5E PPP1R14C GABRG1 ENDOD1 PTGS1 LAMC2 NAV3 TLL1 DHRS2 GPR87 DSP STON2

Column: 41598_2017_18610_MOESM5_ESM.xlsx-SUM159_Migratory_versus_CSC-Up-Regulated_Overlap_Migratory_and_ALDH_and_44_24
Caption: gene expression between migratory and non-migratory breast cancer cells, we performed transcriptome analysis for SUM**1**  Supplementary Dataset 1
Genes (8): LTBP1 TCF4 CCN2 SORBS2 TLL1 SCG5 PGM2L1 NAV3

Column: 41598_2017_18610_MOESM5_ESM.xlsx-SUM159_Migratory_versus_CSC-Down-Regulated_Overlap_ALDH_and_44_24
Caption: gene expression between migratory and non-migratory breast cancer cells, we performed transcriptome analysis for SUM**1**  Supplementary Dataset 1
Genes (248): PDE2A OSBPL11 ZNF503 HFE ZBTB43 PKP4 PCSK6 MAGI1 PCDH1 MRC2 BNC2 SLC7A7 VWA1 SYDE1 NUCB1 AJAP1 ZNF85 ALPK2 MRPS5 IGHMBP2 ADPRHL1 ZNF566 PEMT SH3GLB2 CHPF2 CCNG2 CDC50B TFAM COPZ2 GLDC CREBL2 TMTC4 SNRNP70 KLHL41 PTPRF SERTAD1 ST3GAL2 CLPB PLAA MYH14 SIK2 IL13RA2 STOX2 ZBTB39 TMF1 GALNT15 RBM26 NEURL4 TECPR1 PFDN6 SLC17A9 ZNF800 CUZD1 MYO10 NUP62CL L1CAM CARD6 ERC1 SPTBN1 NHS SLC39A8 PDE12 PCBD2 OGDH ZFYVE28 CABP7 VAV2 GHDC FUNDC1 HIF1AN TMLHE TMEM100 ONECUT2 GCSAM DCTN5 BMP2 EYS PEX16 CARD8 UBR4 CLCC1 JDP2 VAMP8 INSR ZNF140 THBD DUSP6 COL4A4 CDKN1C LIMK1 GOSR2 CYB5B ANKRD16 ECHDC2 SH3RF3 TSHZ1 NUP214 VPS11 CFAP91 GNG4 CTTN SMG9 SLMAP MEF2A LRRC17 ARL2BP CCSAP PUM2 ETV2 DDR2 RREB1 C22orf15 CCNL1 ARHGEF11 PLAUR FAHD1 NCOA7 AVIL SGCG CARS2 USP28 RIOX2 CLMN COPA SEMA3E ZNF625 OTUB1 DPP9 CLN8 PRKCZ SLC31A1 CYP2R1 TSPAN3 RNF216 SFMBT1 AP1G2 NOTCH1 TRAPPC9 ZSCAN30 ZNF391 LHPP NXPE3 RLF TXNDC11 CHCHD5 NLGN2 ZNF254 GART TFB2M CRCP FAM174B FOXRED2 CEP250 KLF5 DCAF8 ATG12 TSR3 PTBP2 ABCA9 MBP SOS1 PASK ESYT1 BEST4 NAB1 SNIP1 PSG3 PHAF1 HEXA ZNF614 AHRR SATB1 CDPF1 ZNF586 XPNPEP3 DAPK1 AIFM2 ITPK1 TP53I11 KBTBD7 POLR3K ZNF436 MINK1 USP2 SENP5 AP1M2 ELOVL4 SMC2 FOXA1 XRN1 MORN4 TMEFF2 MAP2K5 SEMA6B TMEM234 USP48 TLR4 GRK3 RUBCN BCL2L11 SFSWAP NRP2 PIH1D2 TRIO SLC25A51 SLC7A8 RAB7A INAVA RCHY1 HSPA1L BEX1 GPR173 TEDC1 FAM131A IFT172 FAS DOLK FIGN SLC60A2 PGAP3 KIR2DS2 MTREX NSUN6 BCAP29 MED17 TMEM18 SLC66A1 PAG1 PDXDC1 CYLD TTL ANGPTL7 TSPAN4 SCAMP1 CTNND1 DNAL1 CASP4 RHBDD3 ZRANB3 KIF3C ZNF214 COQ10B NAGA TRIM73 CHMP4B RCCD1 SPECC1 DLG3

Column: 41598_2017_18610_MOESM5_ESM.xlsx-SUM159_Migratory_versus_CSC-Down-Regulated_Overlap_Migratory_and_44_24
Caption: gene expression between migratory and non-migratory breast cancer cells, we performed transcriptome analysis for SUM**1**  Supplementary Dataset 1
Genes (46): NUP210 NCOA7 TGFA FUCA1 SLC7A7 CTDSPL LHPP NHS IRF2 RAB3D F11R DDR2 SLC9A9 PTPRU SEMA6D SPRY1 TNFAIP2 ERG NOTCH1 SEMA3F ABCA9 APOE IGFBP2 GGT7 SEMA6B RUBCN CD24 SRD5A3 SLC39A8 L1CAM CACNG8 MAP3K5 SHISA2 BMP2 TMEM40 AKR1C1 TFPI2 CASP4 ALDH5A1 FAS PAG1 DDR1 CDH8 PARD6B DUSP6 TIMP3

Column: 41598_2017_18610_MOESM5_ESM.xlsx-SUM159_Migratory_versus_CSC-Down-Regulated_Overlap_Migratory_and_ALDH
Caption: gene expression between migratory and non-migratory breast cancer cells, we performed transcriptome analysis for SUM**1**  Supplementary Dataset 1
Genes (32): TLE4 SLC7A7 HS6ST3 NHS ABCA9 RUNX1T1 ARSD MSX2 RUBCN CFAP251 PDE4D NOTCH1 LHPP NCOA7 COL6A1 FAS DDR2 SLC39A8 BKGD L1CAM HCN4 SEMA6B TM4SF1 NTN1 PAG1 DUSP6 UBB BMP2 TUB CASP4 ITGB2 TFAP2C

Column: 41598_2017_18610_MOESM5_ESM.xlsx-SUM159_Migratory_versus_CSC-Down-Regulated_Overlap_Migratory_and_ALDH_and_44_24
Caption: gene expression between migratory and non-migratory breast cancer cells, we performed transcriptome analysis for SUM**1**  Supplementary Dataset 1
Genes (16): ABCA9 FAS CASP4 SLC7A7 NCOA7 SLC39A8 RUBCN LHPP DDR2 PAG1 DUSP6 BMP2 SEMA6B NHS L1CAM NOTCH1

Column: 41598_2017_Article_18610.nxml--Unnamed_0
Caption: between migratory and non-migratory breast cancer cells, we performed transcriptome analysis for SUM159 and MDA-MB-**2**  The Expression of Top-Ranked Up- and Down-Regulated Genes in Migratory Cells as Compared to Non-Migratory CellsGenesPISDCXCL8CXCL2GDF15CELSR3KYNUCXCL3ISG20ZMIZ1AS1PTGS2F2RL2FAIM3CEMIPNR4A2RNF170MX2CD24CSF1CA11SYT17
Genes (20): HSF2BP FKBP5 NEIL2 KRT7 PMEPA1 SLC7A2 TUBA4A COL4A2 GHRL PER1 FSTL3 SERPINE1 DMBT1 SNAI2 PHLDB1 UBAP2 RGS2 NFIA THBS1 COL4A1

Column: 41598_2017_Article_18610.nxml--Unnamed_3
Genes (19): CA11 RNF170 F2RL2 CD24 CXCL3 CXCL2 KYNU CXCL8 CELSR3 FCMR NR4A2 CEMIP MX2 PISD CSF1 PTGS2 ISG20 GDF15 SYT17
